Paper: PMC5464838
Source: Rummagene, which extracts columns of genes from supplementary tables. Genes are given as human symbols even where the study used another organism, and not in the table's order.

Column: oncotarget-08-32918.nxml--Unnamed_0
Caption: We hypothesized that the variation in clinical response to vorinostat (“responders” or “non-responders”- Table **4**)  Selected responses to vorinostat and mutations identifiedClinical Response/Number of Cycles ReceivedARID3AARID4BBRD1BRD3KDM4DKDM6AKMT2AKMT2EFAM129BPHF1PHF2PRDM1PRDM16SMARCA2CDK8DLL1ESR1FAT3FZD10JAG1MAP3K1MTORNOTCH1OGTPIK3CARASA3RHBDF1SIK3CDC25CERCC2FANCCMLF1N4BP2PLK4POLERAD52SH2D4A
Genes (37): ARID3A, ARID4B, BRD1, BRD3, CDC25C, CDK8, DLL1, ERCC2, ESR1, FANCC, FAT3, FZD10, JAG1, KDM4D, KDM6A, KMT2A, KMT2E, MAP3K1, MLF1, MTOR, N4BP2, NIBAN2, NOTCH1, OGT, PHF1, PHF2, PIK3CA, PLK4, POLE, PRDM1, PRDM16, RAD52, RASA3, RHBDF1, SH2D4A, SIK3, SMARCA2
